Paper: PMC5881091
Source: Rummagene, which extracts columns of genes from supplementary tables. Genes are given as human symbols even where the study used another organism, and not in the table's order.

Column: molce-41-3-179-supple1.xlsx-Total_vs_Exos-Unnamed_1
Caption: comparison with precipitated protein, display huge discrepancy in terms of protein pattern (Fig. 3, **Supplementary Table S1**)
Genes (483): ARSF, FAT4, DDAH2, GSTP1, SHBG, NT5C, GANAB, MASP2, FLNC, GRIK1, NAAA, RRAS, SELENOP, IGLL5, STK24, ATP6AP2, COL4A5, IST1, AXL, ANO6, XPNPEP1, CEL, PHPT1, CRYAB, GLIPR2, GP1BA, EPS8, AMY2B, MSH2, PGK1, CILP, LDHA, ASPG, PTGDS, CR1, OSCAR, ARL3, PRDX2, CANT1, MYO1C, P2RX4, NEURL1, APLP2, CADM4, QSOX1, PRTN3, GPX3, CNDP2, NECTIN4, PSME1, PPT1, PGS1, SCPEP1, HEG1, NEGR1, ROBO4, MMP7, CDHR2, FBN1, FREM2, GNAQ, CPN2, HSPB1, IGF2R, ACE, FBLN1, GSTM3, REG1A, SLC44A4, HEXB, GSTM5, RETN, VMO1, HMCN2, GGACT, OLR1, PRDX5, GNAS, LTBP2, WWP1, IL1R2, RAP2C, TRPV5, GNAI2, ANXA3, DSC2, GSTO1, C1R, MYH9, ELFN1, VPS4B, CAB39, HYAL1, ARPC3, ANXA1, PPP1CA, UBE2N, RAP1B, CUTA, BCAM, MUC1, CILP2, UPK1B, ASAH1, CD55, NDRG1, VPS25, EHD4, MYOF, ACAA1, RAP2B, PROCR, GRB2, ULK3, APOA4, AZGP1, PLD3, SIAE, GPC3, NCAM1, RAB3B, UBA1, ARL8B, UPK2, COTL1, LAMA5, CPVL, IGLL1, MYLK, ANXA2, MUC4, VAT1, ENPP6, AOC1, CALB1, ICAM1, PROZ, APOE, CTSA, DDR1, GDF15, LDLR, FAS, ARSA, BASP1, CDC42, VASN, EVPL, RAB5A, CPT1C, ITIH1, CLRN3, CRYM, CHL1, RAB29, CD209, BID, PEF1, SCN2A, JCHAIN, ARF1, PVR, VSIG4, SIRPA, MCAM, PTPRO, SLC44A2, PARK7, BST2, DPP7, ANXA11, CPNE3, LCN1, SLC31A2, GALM, TPP1, MFSD8, TKT, ITM2B, GPC4, ANXA6, LAYN, LAMC1, ABCD2, ATRN, EFEMP1, PRDX6, CIB1, UEVLD, MUC20, CSF1, C1S, TIMP2, GPX4, PROM2, APOA1, MYO1D, DPP4, APOD, SERPINF2, GAS6, PPIA, PKD2, PSCA, FRK, TGM4, EPHB3, FCER2, PTPRJ, RIDA, ISLR, MUC6, DMBT1, SNX18, CPNE8, VCAM1, ROR2, AGRN, TRPM6, CDHR5, HBD, F11R, BROX, ERVMER34-1, RAP1A, FGL2, KIF12, FAM3B, SYPL1, CHMP5, EGF, PRSS3, TTYH3, PEPD, CD63, CD14, RAB3D, PPIB, PRSS8, CLIC1, FAM3C, FLNA, LDHB, TRHDE, GNA13, RAB35, CNTFR, GPC1, ACTG1, NID1, CYP21A2, UBB, MITD1, HSPA8, ANXA7, PODXL, LYVE1, GSTA1, CD44, ASGR2, ANXA4, PROM1, AQP2, RAC2, LYNX1, SPAG1, PZP, NUCB1, LGMN, ARPC5, CSPG4, SLK, SMO, VPS28, CETP, RHCG, RAB5B, NECTIN2, VNN1, LCN2, IFI30, LPA, VDAC1, VDAC3, CD33, CAMP, PIGR, PIP, FABP1, NME1, NEO1, DSG1, ITIH4, GGT6, SERPINF1, NQO2, PLS1, HGFAC, PTPRF, GP6, TMBIM1, PCDH1, CD81, GGT1, CBR1, RNF13, RAB5C, AQP1, AHCY, LBP, PKD1, TAOK1, APOC3, ANXA5, CADM1, THY1, PEPC, RAB1B, AMD1, PEBP1, MEGF8, FBLN5, TYRP1, MMP9, PTPRS, MYO6, RHOG, JAG1, PBLD, CYS1, ICAM2, CAND1, PDCD6, EHD1, VAMP2, PEBP4, ZG16B, REEP2, ACLY, GGH, BTD, IFT25, TNXB, AMBP, VDAC2, LMBRD1, CDH11, RENBP, DCD, MT-CYB, BDH2, C1RL, ESAM, UPK1A, GIPC2, GNS, GNAI3, VTA1, SERPINA3, ARF6, CREG1, TWSG1, SUSD2, HRG, MSLN, CRYL1, IGSF8, AIF1L, FN1, NPR1, CD9, CDK13, LMAN2, HEXA, DSG2, CD300E, ARSB, DAG1, ORM1, KLK1, CD300LG, GAA, SLC25A6, CD248, VTCN1, PI16, CD2AP, ATP6V0A1, GP5, CNTN1, CD58, BHMT, RALB, VPS4A, STAB2, KNG1, ACTN4, TIMP1, CLMP, LRP2, HMCN1, VAMP8, CAPZB, FLOT2, FLOT1, MMRN2, OPCML, COMP, LUM, DCXR, TRAP1, GNAI1, CAPG, RAC1, RALA, ACY1, CMBL, MGA, DDR2, RAB2A, SLC44A1, L1CAM, RXRA, GOLM1, CUBN, HBB, KLK3, NAPSA, MYL6, PTGR1, MIA3, GGCT, SERPINA1, CHMP6, MXRA8, GNA11, FCGBP, OLFM4, MRC2, IDS, ARPC4, MYG1, GBF1, DNPH1, EEF1A1, BST1, MANBA, ACTC1, QPCT, ALDOB, SNF8, ARF4, CFB, ACE2, DDC, PRDX1, ALDOA, LAIR1, STOM, PPIC, PGAM1, GALNS, GP2, RAB10, A1BG, NPC1, LCAT, LAMP1, RAB7A, MTPN, SDC1, AHSG, LAMP2, CD276, ICOSLG, DPEP1, MRS2, EEF2, GPRC5A, RHOA, GCHFR, HM13, GPNMB
